Paper: PMC4099508
Source: Rummagene, which extracts columns of genes from supplementary tables. Genes are given as human symbols even where the study used another organism, and not in the table's order.

Column: mmc1.docx-0-Unnamed_3
Genes (9): PC, PCK2, FUS, AVP, GLS, PDP1, A4GALT, MMP12, CS
